Paper: PMC8319724
Source: Rummagene, which extracts columns of genes from supplementary tables. Genes are given as human symbols even where the study used another organism, and not in the table's order.

Column: Table_1.XLSX-Sheet1-Supplemental_Table_1_MDD_Risk_Genes
Caption: After removing any duplicates, we created a final list of 336 genes summarized in **Supplementary Table 1**  Click here for additional data file
Genes (309): YLPM1, MYRF, SFXN2, OPA1, MARK3, SGCG, PHACTR3, DNM3, SHC4, CAMKK2, ASTN1, SMG7, LHX9, MRPL48, PLXNB2, RAD51B, SLC6A2, IFT57, MLF1, PCLO, LHPP, NRF1, KIAA0825, TCAIM, ZCCHC7, LHX2, GNB3, ROS1, ATXN2L, RCN1, SP4, CCDC122, GFM1, MRPL53, SLC30A9, GDNF, PTPRG, TYR, FHIT, ZNF333, VWDE, FBXL4, MUC21, HSPD1, HHLA2, MGMT, PTK2B, SOX5, SCAND3, GPX5, SPINDOC, GRM5, CDH13, TMEM33, PCDHA1, IMMP1L, CCDC68, SH3RF3, KLC1, GNAI3, SYNE2, CNTNAP2, VGLL4, TCF20, FGF14, PAX5, WBP1, LXN, DCANP1, FADS1, ZMYND8, SHISA9, GJA8, NR4A2, INO80B, CCDC175, KLHL29, METTL13, TRAT1, FADS3, ADCY3, MYOC, SLC25A21, RSRC1, BORCS7, CIP2A, CYP17A1, NFKB1, TMEM258, BEND4, ZSCAN12, TMCO5A, ITPR1, CENPO, RAB3IL1, RPS6KL1, ANKK1, PCARE, RTN1, ACE, DNAJB2, DCC, DRD4, DCAF4L1, BOLL, TMEM161B, NSFL1C, KCNQ1, CPPED1, AREL1, MOB4, CASD1, APOE, PLCL1, NOS1AP, PKLR, ZBTB5, DENND1A, ZFTA, GLB1, XPNPEP3, ANPEP, RFTN2, PAX6, NFYA, CDHR3, CHADL, SEL1L2, L3MBTL2, NT5C2, TH, MLEC, BAG5, MARS2, PANX2, TOGARAM2, LTBP2, STIM1, SHOX2, LRRC9, DENND1B, ANO6, TRABD, POLR3H, HS6ST3, UNC119B, RFX3, AP3B1, SF3B1, CCDC50, ARB2A, NUP98, VAMP4, CDH17, COQ10B, EHD3, MFSD1, WDR54, NFE2L3, RAB27B, TTC12, NR2F1, DNAJC24, RRP7A, SIRPB2, TENM2, KSR2, DCDC1, WBP1L, LIN28B, SLC6A4, PGAP2, ANKRD44, CACNA2D1, LRFN5, FREM3, NOX4, DHX38, EP300, TMEM106B, SPPL3, CHST11, TMPPE, TRIM27, OLFML2B, ASCC3, PMFBP1, RBFOX1, MOV10L1, EIF3M, SLC45A1, GSDME, AKAP5, GNAT2, GRIK1, ENOX1, PPM1A, CCDC73, XRCC3, GPHRA, OASL, DSEL, SGCE, RERE, TOPAZ1, GZMK, SELENOO, AFAP1L1, CSMD1, OLFM4, COA8, C1orf53, MYO18A, PTPRR, TLR4, TRMT61A, POP5, TCF4, MYH15, CRTAP, LHFPL2, GPX6, ZNF445, CACNA1C, SIRPD, ADCY9, TAOK1, RETNLB, ERICH6B, TUBGCP6, CD47, OSBPL3, TMPRSS5, DYNC2H1, FCF1, QSER1, DZIP3, BRINP2, HDAC10, FANCL, FEN1, AS3MT, AP1S3, CDH18, AGBL4, NECAB1, NFAM1, SOX6, MEIS2, MMP2, ZSCAN23, SLC6A15, CYB561D1, GPD2, POPDC1, ATP13A4, SIRT1, MEF2C, TNF, RTN3, DLST, RTKN, HACE1, EYA2, SYPL2, LACC1, FAXC, AMPD2, ISCA2, CRYBA1, SLC6A3, ELP4, DENND6B, NEGR1, MTHFR, ALK, DCTN1, CCND2, HSPE1, NUFIP2, DHRS7, ASTN2, ARL3, ST3GAL6, NOL4, EFNA5, PROX2, SCAMP1, ASXL3, DNAJC27, SEMA3E, MACROD2, ANAPC5, CDH11, SERHL2, EXOC6, CNTN5, PRRG4, VRK2, NPY, MAPK11, UGT2A1, RARRES1, CRB1, PYDC2, ESR2, POLR1E, GRIK2, PUM3
